Paper: PMC6873431
Gene lists read by software from the paper's tables and supplementary files (Rummagene). Names were converted to human gene symbols, whatever the organism studied; row order is not kept.

Column: 13578_2019_Article_357.nxml--Target_gene
Caption: Relative expression of target genes (CD25, dCas9, FOXP**3**)  RT-qPCR primer sequencesCD25dCas9FOXP3GAPDHGITRICOSIKZF2IRF4PI16PTPRCTNFR2
Genes (6): RELA, IRF4, CTLA4, GATA1, GATA3, LEF1

Column: 13578_2019_Article_357.nxml--Gene
Caption: Relative expression of target genes (CD25, dCas9, FOXP**3**)  RT-qPCR primer sequencesCD25dCas9FOXP3GAPDHGITRICOSIKZF2IRF4PI16PTPRCTNFR2
Genes (9): PI16, TNFRSF1B, ICOS, PTPRC, GAPDH, IKZF2, IRF4, TNFRSF18, FOXP3
